Paper: PMC7228968 (part 1 of 2)
Source: Rummagene, which extracts columns of genes from supplementary tables. Genes are given as human symbols even where the study used another organism, and not in the table's order.

Column: 41598_2020_64929_MOESM6_ESM.xlsx-ribosomal_protein_genes-ribosomal_protein_genes
Caption: ratio of raw reads mapped to ribosomal protein genes (n = 97, Supplementary Table **5**)  Supplementary Table 5
Genes (96): RPL10, RPL10A, RPL10L, RPL11, RPL12, RPL13, RPL13A, RPL14, RPL15, RPL17, RPL17-C18orf32, RPL18, RPL18A, RPL19, RPL21, RPL22, RPL22L1, RPL23, RPL23A, RPL24, RPL26, RPL26L1, RPL27, RPL27A, RPL28, RPL29, RPL3, RPL30, RPL31, RPL32, RPL34, RPL35, RPL35A, RPL36, RPL36A, RPL36AL, RPL37, RPL37A, RPL38, RPL39, RPL39L, RPL3L, RPL4, RPL41, RPL5, RPL6, RPL7, RPL7A, RPL7L1, RPL8, RPL9, RPS10, RPS10-NUDT3, RPS11, RPS12, RPS13, RPS14, RPS15, RPS15A, RPS16, RPS17, RPS18, RPS19, RPS19BP1, RPS2, RPS20, RPS21, RPS23, RPS24, RPS25, RPS26, RPS27, RPS27A, RPS27L, RPS28, RPS29, RPS3, RPS3A, RPS4X, RPS4Y1, RPS4Y2, RPS5, RPS6, RPS6KA1, RPS6KA2, RPS6KA3, RPS6KA4, RPS6KA5, RPS6KA6, RPS6KB1, RPS6KB2, RPS6KC1, RPS6KL1, RPS7, RPS8, RPS9

Column: 41598_2020_64929_MOESM4_ESM.xlsx-somatic_variants_all-Gene_symbol
Caption: clusters. We used somatic mutations from matched normal and tumor exome data (Supplementary Table **3**)  SupplementaryTable 3
Genes (1810): A2M, ABAT, ABCA10, ABCA12, ABCA13, ABCA2, ABCA4, ABCA8, ABCB5, ABCB9, ABCC3, ABCC4, ABCC9, ABCG2, ABHD11, ABHD12B, ABHD18, ABI3BP, ABL1, ABLIM3, ABT1, ACAP2, ACCSL, ACE, ACE2, ACP3, ACP4, ACSBG1, ACSF3, ACSL6, ACSM2A, ACSS2, ACTR3, ACTR3C, ACVR1C, ADAM11, ADAM17, ADAM32, ADAMTS10, ADAMTS14, ADAMTS7, ADAMTS9, ADAMTSL4, ADAP1, ADAT1, ADCY2, ADCY3, ADCY5, ADCYAP1, ADGRA1, ADGRB1, ADGRB3, ADGRE1, ADGRG3, ADGRG6, ADGRV1, ADH1C, ADRA1A, ADSL, AFG3L2, AGFG1, AGMO, AGO4, AGPAT2, AGPAT3, AGRN, AIMP2, AIP, AKAP10, AKAP9, AKNA, AKR7A3, ALAS2, ALB, ALDH1A1, ALDH1A2, ALDH1L2, ALDH2, ALDH3B2, ALDH5A1, ALDH7A1, ALKBH8, ALMS1, ALOX12B, ALOX5, ALS2, AMBN, AMDHD2, ANK2, ANKFY1, ANKIB1, ANKLE1, ANKLE2, ANKRD1, ANKRD13C, ANKRD2, ANKRD30A, ANKRD36C, ANKRD40, ANKRD42, ANKRD44, ANKRD52, ANO4, ANO5, ANO9, ANP32E, ANPEP, ANTXR1, ANXA6, AOC2, AP1G1, AP2A2, AP3S1, AP5Z1, APBA1, APBA2, APC2, APCS, APOBEC3G, APOL5, ARFGAP3, ARFGEF1, ARFGEF3, ARHGAP24, ARHGAP28, ARHGAP45, ARHGEF1, ARHGEF10, ARHGEF10L, ARHGEF12, ARHGEF28, ARHGEF3, ARHGEF33, ARHGEF9, ARID2, ARID4B, ARIH1, ARL15, ARMC2, ARMC8, ARPC2, ARR3, ARRDC3, ASAH1, ASAP2, ASB12, ASGR2, ASIC2, ASMTL, ASPDH, ASXL1, ATG13, ATG7, ATP11A, ATP12A, ATP13A4, ATP1A4, ATP2A1, ATP2B2, ATP6V0A2, ATP8A2, ATR, ATRN, ATXN2, AVPR1B, AXIN2, AXL, AZU1, B3GLCT, B3GNT7, BAG6, BAHCC1, BAIAP2L2, BAP1, BARD1, BATF, BBIP1, BBS7, BCAN, BCAR3, BCKDHB, BCL3, BCL6B, BCR, BLOC1S2, BLTP1, BLZF1, BMPER, BNIP2, BOD1L1, BORA, BRCA1, BRD3, BRD8, BRSK2, BRWD1, BTK, BUB1, BUB1B, C10orf67, C16orf78, C1QBP, C1QTNF9B, C1S, C1orf159, C1orf167, C1orf21, C1orf87, C2, C3, C3orf22, C5, C8orf76, C8orf82, C9orf153, CA12, CA8, CACNA1B, CACNA1D, CACNA1E, CACNA1H, CACNA1I, CACNA2D1, CACNA2D2, CACNA2D3, CACNA2D4, CACNB2, CACNG7, CACUL1, CADPS, CALCR, CALD1, CALHM1, CALM3, CAMK2B, CAMKMT, CAMTA2, CAND2, CAPN12, CAPN7, CAPRIN2, CASQ2, CASZ1, CATSPERG, CBLC, CBLL2, CBY2, CC2D2A, CCDC136, CCDC146, CCDC181, CCDC184, CCDC188, CCDC190, CCDC39, CCDC42, CCDC50, CCDC61, CCKBR, CCL20, CCNA1, CCNB2, CCNG2, CCNI2, CD19, CD300LB, CD40, CD47, CD5, CDC26, CDC42BPA, CDC42EP1, CDCA8, CDH10, CDH23, CDK12, CDK14, CDKAL1, CDKL1, CDKN1B, CDKN2A, CDKN3, CELA3B, CELF4, CELF5, CELSR3, CENATAC, CENPE, CENPF, CEP164, CEP192, CEP41, CEP43, CEP44, CEP89, CERS3, CERS5, CES5A, CETP, CFAP46, CFAP54, CFAP61, CFAP69, CFAP77, CFHR4, CHD2, CHD5, CHD8, CHL1, CHMP6, CHN1, CHN2, CHRAC1, CIMAP1C, CIMAP3, CIT, CKB, CLASP2, CLCN2, CLCN5, CLCN6, CLCNKB, CLDN15, CLEC11A, CLEC12A, CLEC4C, CLEC4M, CLIP4, CLSTN3, CLTCL1, CLVS2, CMTR1, CNDP1, CNOT6, CNST, CNTLN, CNTN1, CNTN4, COG3, COG5, COG6, COG7, COL13A1, COL14A1, COL15A1, COL1A2, COL20A1, COL26A1, COL27A1, COL4A2, COL4A4, COL5A1, COL5A2, COL6A1, COL6A5, COL7A1, COLEC11, COLGALT1, COLGALT2, COMMD10, COPG1, COPS4, COXFA4L3, CPAMD8, CPD, CPEB2, CPEB3, CPLANE1, CPNE4, CPSF1, CPT1C, CPVL, CRACD, CREB5, CREBBP, CRHR2, CRISP1, CRLF3, CRMP1, CRTAP, CRYBG2, CSAD, CSF2RA, CSMD1, CSMD2, CSMD3, CSN1S1, CSNK1A1, CSNK1G3, CSPG4, CSPP1, CSTPP1, CTF1, CTH, CTNNB1, CTNNBL1, CTR9, CTSC, CTTN, CUBN, CUL3, CUL9, CWC25, CXCR4, CXorf38, CYB5B, CYBB, CYFIP1, CYP11B1, CYP27B1, CYP2C18, CYP4F2, CYP4F3, DAB2IP, DAPK2, DAPL1, DCAF6, DCC, DCDC1, DCLK1, DCLK2, DDB1, DDR2, DDX21, DDX4, DDX49, DDX60, DEAF1, DEFA5, DEFB110, DEGS2, DENND4C, DENND5B, DEPDC5, DGCR8, DGKB, DGKG, DGKH, DHDDS, DHRS4, DHX9, DIAPH2, DIDO1, DIP2B, DIRAS1, DISP1, DKC1, DLG2, DLG3, DLGAP1, DLGAP4, DLST, DMKN, DNAAF9, DNAH10, DNAH14, DNAH17, DNAH3, DNAH5, DNAH8, DNAH9, DNAI3, DNAJB9, DNAJC11, DNAJC16, DNAJC6, DNASE2, DND1, DNM3, DNMBP, DNMT1, DNMT3A, DOCK4, DOCK5, DOCK6, DOK4, DOK7, DOP1B, DPH6, DPP4, DPP8, DPYSL5, DRC3, DRD3, DROSHA, DSC2, DSCAM, DST, DTNA, DTNBP1, DUOX1, DUS3L, DUSP22, DYNC1H1, DYNC1I1, DYNC1LI2, DYNC2H1, DYRK1B, DYSF, DZIP1, E2F8, EBF1, ECHDC2, ECHDC3, ECSCR, ECT2, EDF1, EEA1, EFCAB6, EFHC1, EFNA3, EFR3A, EGFL7, EGFLAM, EGFR, EIF2A, EIF2AK2, EIF2S1, EIF3B, EIF4E3, ELANE, ELAVL3, ELF1, ELF4, ELMO1, ELP3, EML2, EML4, EML6, EMSY, ENAM, ENO3, ENO4, ENPP7, EP300, EPAS1, EPB41L4A, EPHA10, EPHA3, EPHA4, EPHA6, EPHA8, EPHX4, EPS15, ERAP1, ERC2, ERGIC3, ERH, ERI1, ERICH1, ERMP1, ERO1A, ESCO2, ESF1, ESR1, ESRP1, ESRRG, ETHE1, EVPL, EXOC6, EXOC6B, FAAH, FAM120C, FAM131C, FAM135A, FAM13C, FAM151B, FAM161B, FAM171B, FAM186A, FAM81B, FANCD2, FANCI, FAR1, FARP2, FBF1, FBH1, FBLN5, FBN2, FBRS, FBXL16, FBXL19, FBXL2, FBXL3, FBXO11, FBXO47, FBXO8, FBXW10B, FBXW7, FCGBP, FCHO2, FCHSD2, FER, FGF12, FGFR2, FHIT, FHOD3, FIRRM, FLII, FMNL2, FMR1, FMR1NB, FNBP4, FNDC3A, FOCAD, FOLH1, FOSL1, FOXH1, FOXL2NB, FOXN1, FREM2, FRRS1, FRY, FRYL, FSD1L, FSIP1, FUNDC1, FUZ, FXYD7, GABPB1, GABRA4, GABRA5, GABRG1, GAD1, GALK2, GAREM2, GART, GC, GCDH, GCKR, GDF7, GDPD3, GFM1, GFRA4, GIGYF1, GIGYF2, GIMAP2, GIPR, GIT2, GLB1L3, GLI2, GLOD4, GLP1R, GLRA3, GNAI2, GNE, GNL2, GNPTAB, GNRH2, GOLGA6L2, GOLGA7, GOSR1, GPALPP1, GPC5, GPHN, GPR108, GPR162, GPR37, GRAMD1C, GREB1, GRID2, GRIK1, GRIN1, GRIN3B, GRK5, GRM4, GRM5, GRM6, GSDMD, GSE1, GSG1L, GSKIP, GSR, GUCA1B, GUCY1B1, GUF1, HAAO, HACE1, HACL1, HAL, HBS1L, HCRTR1, HDAC9, HEATR5B, HEMK2, HEPHL1, HERC1, HEXD, HHLA1, HIBCH, HIPK2, HLA-DQB2, HLA-DRA, HLA-DRB1, HMBOX1, HMCN1, HMCN2, HMG20B, HMGN5, HOOK1, HP1BP3, HPCAL1, HS1BP3, HS3ST3A1, HSD17B4, HSD17B6, HSPA12B, HSPA4, HSPG2, HSPH1, HTR4, IBTK, ICA1L, IDE, IFIH1, IFITM1, IFNLR1, IFT38, IFT43, IGF2R, IGFBP7, IGHMBP2, IL13RA1, IL17F, IL1RAP, IL1RAPL2, IL2, IL22RA1, IL4R, IL9R, IMPA2, IMPG1, INF2, ING3, INO80, INO80C, INPP5A, INPP5E, INPP5F, INSIG1, INSR, INSYN1, IQCB1, IQGAP1, IRAK4, IRGC, ITGA1, ITGA11, ITGA2B, ITGA4, ITGA9, ITGAD, ITGAE, ITGB2, ITIH5, ITPR1, ITPR3, ITPRIPL1, JADE2, JAG2, JAK2, JAKMIP3, JAM2, JARID2, JMJD1C, JPH1, KANK4, KASH5, KCNAB2, KCNH3, KCNH4, KCNH8, KCNIP4, KCNK17, KCNMB4, KCNQ5, KCNT1, KCNU1, KCTD13, KCTD16, KCTD3, KDELR1, KDM3A, KDM6B, KDR, KIAA0586, KIAA0753, KIAA1217, KIF15, KIF1A, KIF1B, KIF22, KIF23, KIF26B, KIF2A, KIF2C, KIF6, KIFAP3, KIFC3, KLC2, KLF12, KLHDC7B, KLHL14, KLHL5, KLK10, KLK13, KLK14, KLRB1, KMT2A, KNL1, KNOP1, KNSTRN, KNTC1, KPNA5, KRAS, KRT26, KRT8, KRT86, KRTAP10-6, KRTAP5-1, KRTAP9-9, KTN1, L1TD1, L3MBTL2, L3MBTL4, LAIR1, LAMA2, LAMA4, LAMB1, LAMB2, LAMB3, LAMC1, LAMC3, LAPTM4A, LAPTM4B, LARP1, LARS2, LCN10, LCN6, LCN9, LETM2, LILRA4, LIM2, LIMCH1, LIN52, LMAN2L, LMF1, LMO7, LMOD3, LONRF2, LOXHD1, LPCAT2, LPP, LRFN5, LRGUK, LRIG2, LRP1B, LRP4, LRP6, LRPPRC, LRRC38, LRRC69, LRRC9, LRRK1, LTN1, LUC7L3, LVRN, LYRM4, LYZL2, M6PR, MAD2L2, MAG, MAGI1, MAGOHB, MAIP1, MALRD1, MAML2, MAN1C1, MANBA, MAOA, MAP3K15, MAP3K20, MAP3K5, MAP3K7CL, MAP4K4, MAP4K5, MAP7, MAPK8, MAPKAPK2, MAPT, MARCHF6, MARCO, MARK2, MARK4, MAS1L, MAST4, MBOAT1, MBOAT4, MC3R, MCEMP1, MCM9, MCTP2, MDGA2, ME1, MECP2, MED10, MED13, MED16, MEGF11, MEGF8, MEI1, MEIS1, MEIS2, MELK, MERTK, METAP1D, METAP2, METTL5, MFF, MFGE8, MFSD2A, MFSD6, MGAM, MGAM2, MGMT, MINDY4B, MIP, MIPEP, MKLN1, MLC1, MLLT1, MLXIPL, MMAB, MMEL1, MMP11, MMP3, MMP9, MMRN2, MNMIP1, MOK, MORC2, MORF4L1, MOV10L1, MPP4, MPPED1, MPRIP, MPV17L, MRC2, MRPL1, MRPL47, MRPS2, MS4A12, MS4A14, MS4A6A, MSH3, MSI2, MSRA, MTCH1, MTCL2, MTF2, MTFR1, MTO1, MTR, MTRES1, MTRF1L, MTTP, MUC2, MUC3A, MUC4, MUC5B, MUC6, MVD, MX1, MYBPC1, MYBPC2, MYCBPAP, MYF6, MYH14, MYH15, MYH7, MYL2, MYL6B, MYLK, MYO10, MYO15A, MYO18A, MYO18B, MYO1E, MYO1F, MYO3B, MYO5B, MYO6, MYO7A, MYO7B, MYO9A, MYOF, MYOM1, MYOM3, MYRF, MYRIP, NAA25, NAA60, NABP2, NACA, NACC2, NALCN, NARF, NARS2, NAT10, NAV3, NBEAL1, NBPF1, NBPF10, NCAM2, NCEH1, NCF2, NCOR1, NCOR2, NDRG4, NDUFAF7, NEB, NECTIN1, NEDD4L, NEDD9, NEIL3, NEK2, NEMP2, NEO1, NES, NF1, NF2, NFAT5, NFATC3, NFIC, NFX1, NGEF, NHERF4, NIPAL4, NIPSNAP3B, NISCH, NKAIN4, NLGN1, NLGN2, NLK, NLRC5, NLRP7, NMBR, NMNAT2, NOBOX, NOC2L, NOC4L, NOL11, NOL4L, NOS1, NOS1AP, NOS3, NOSIP, NOTCH1, NOTCH2, NPAS2, NPAS3, NPHS1, NPTN, NR1D2, NR1H3, NRAS, NRBP1, NRIP3, NRM, NRP2, NRXN1, NRXN2, NRXN3, NSD2, NSMF, NSUN2, NT5C1A, NT5C3A, NT5DC3, NT5M, NTAQ1, NTF3, NTNG1, NTRK3, NUDT5, NUGGC, NUP155, NUP205, NUP210, NUP214, NUP42, NUP85, NUP98, OAF, OAS2, OBI1, OCEL1, ODAD4, OIT3, OPCML, OPN5, OPRK1, OR11A1, OR1N2, OR4A16, OR4C12, OR52E2, OR6B3, OR7G3, OR8I2, ORC2, ORC4, ORC5, OSBP, OSBPL2, OSBPL9, OSCP1, OSGIN1, OSGIN2, OTOF, OTOGL, P3H2, PAH, PAICS, PAIP2B, PAK4, PAN2, PAPOLA, PAPPA2, PARD3, PARP14, PARP4, PARP9, PARVG, PAX2, PAX7, PAXIP1, PBRM1, PBX3, PCBP3, PCDH19, PCDHA10, PCDHA9, PCDHB12, PCLO, PCNT, PCNX1, PCNX2, PCSK2, PCSK4, PCSK5, PCTP, PDCD1, PDCD2, PDCD5, PDE2A, PDE4A, PDE4B, PDE4DIP, PDE6A, PDE7B, PDGFRA, PDGFRB, PDHX, PDLIM2, PDLIM7, PDP2, PDSS1, PDXK, PDZD2, PEPD, PEX5L, PFKFB4, PFKL, PFN1, PGM2, PHACTR1, PHAX, PHF1, PHF20, PHF6, PHLPP1, PHTF1, PIANP, PIAS1, PIAS2, PIK3CB, PIK3R1, PINK1, PIP5KL1, PITPNM1, PKD1L2, PKD1L3, PKD2L1, PKHD1, PKHD1L1, PKLR, PKN2, PKNOX1, PKP1, PLA2G7, PLA2R1, PLAA, PLCB1, PLCB4, PLCG2, PLCH1, PLEKHA1, PLEKHA4, PLEKHA8, PLEKHG3, PLOD1, PLPP3, PLPP4, PLS3, PLXNB1, PMFBP1, PMPCB, PMVK, PNKD, PNKP, PNMA8B, PNPLA6, PODN, PODXL, POFUT2, POLA1, POLD1, POLD3, POLG, POLQ, POLR1A, POMGNT1, POMT2, POSTN, POTEI, POU2AF2, POU6F2, PPARGC1A, PPFIA1, PPFIA2, PPFIA4, PPIP5K2, PPM1B, PPM1E, PPP1R13B, PPP1R14D, PPP1R21, PPP1R36, PPP1R8, PPP1R9A, PPP2R2C, PPP2R3B, PPP2R5C, PPP3CC, PPP4R3C, PPP6R3, PRAMEF12, PRAMEF2, PRCD, PRDM15, PRDX4, PRKAR1A, PRKCG, PRKCH, PRKDC, PRKG2, PRMT3, PROC, PROK1, PRR12, PRR36, PRRC2B, PRRG4, PRXL2C, PSEN1, PSIP1, PSMB2, PSMC6, PSMD3, PSMD4, PSTPIP2, PTEN, PTK2, PTPN11, PTPN12, PTPN14, PTPRK, PTPRQ, PTPRS, PTS, PWP1, PYGO1, QDPR, QTRT2, R3HDM2, RAB12, RAB14, RAB31, RAB3GAP1, RAB3IL1, RAB8B, RABEP2, RABGAP1, RAD51, RAD51B, RAI14, RALGAPA2, RAMP3, RANBP17, RAP1GDS1, RAPGEF2, RAPGEFL1, RARB, RARS1, RARS2, RASGEF1A, RASGRP2, RB1, RBBP7, RBFA, RBL1, RBM11, RBM19, RBM26, RBM27, RBM34, RBM43, RBP7, RCBTB1, RCL1, RCN2, REEP6, RELB, RELN, RENBP, RFC1, RFX1, RGL1, RGL2, RGS6, RGS7, RHCG, RHOBTB1, RHOC, RHOD, RHOT2, RHPN2, RIN2, RND3, RNF157, RNF20, RNF212, RNF212B, RNF32, RNFT2, RNH1, RNMT, ROBO1, ROBO2, ROS1, RPAP1, RPH3AL, RPL3L, RPS23, RPS6KA3, RPS7, RPTOR, RRP1B, RRP7A, RSPH9, RSPRY1, RSRC2, RTTN, RUNDC3A, RUNX2, RUVBL2, RXFP1, RYR1, RYR2, RYR3, SAMD14, SAMM50, SAR1A, SAR1B, SARS2, SBNO2, SBSN, SCAF1, SCARB1, SCARF2, SCEL, SCN10A, SCN5A, SCN8A, SCN9A, SCRN3, SDC1, SDCCAG8, SDHC, SEC14L6, SEC16B, SEC23A, SEC31A, SEC61A2, SEL1L2, SELE, SELL, SELP, SEMA3C, SEMA6D, SENP7, SERAC1, SERPINB4, SERPINB5, SETD1A, SGCA, SGCD, SGCZ, SH3GLB2, SH3RF1, SHC2, SHCBP1L, SHLD2, SHMT2, SHOX, SHPK, SHTN1, SI, SIL1, SKIC3, SLBP, SLC11A1, SLC12A5, SLC13A2, SLC16A2, SLC17A5, SLC20A2, SLC22A6, SLC24A4, SLC25A41, SLC26A11, SLC26A8, SLC28A3, SLC34A2, SLC35B4, SLC38A12, SLC38A4, SLC39A10, SLC39A6, SLC3A1, SLC44A1, SLC45A1, SLC45A2, SLC4A1, SLC4A10, SLC4A11, SLC4A2, SLC4A4, SLC52A1, SLC5A12, SLC68A1, SLC6A13, SLC6A18, SLC6A19, SLC6A2, SLC6A20, SLC6A7, SLC71A2, SLC9A1, SLC9A2, SLC9C2, SLCO1C1, SLCO3A1, SLCO4C1, SLF1, SLIT2, SLIT3, SLX9, SMAD3, SMARCA5, SMARCB1, SMARCD1, SMC3, SMC4, SMG6, SMOC1, SMPD3, SMPDL3A, SMURF2, SMYD3, SNPH, SNRNP200, SNRPD3, SNTB1, SNTB2, SNX29, SNX31, SP1, SPAG6, SPAST, SPATA7, SPCS1, SPCS2, SPEF2, SPHKAP, SPINK5, SPMAP2, SPOUT1, SPPL2A, SPTB, SPTBN5, SRCAP, SS18L1, SSBP4, SSH2, SSTR3, ST3GAL5, ST8SIA5, STAB2, STAC, STAM2, STAR, STIP1, STK32A, STMN1, STMP1, STOX2, STRN, STRN4, STS, STX1A, STX1B, STXBP3, STXBP4, STXBP5L, SUFU, SUGCT, SULF1, SUMF2, SUSD1, SVOPL, SYBU, SYCP1, SYCP2, SYCP2L, SYMPK, SYNDIG1L, SYNE1, SYNE2, SYNGAP1, SYNJ2, SYNPR, SYT7, SYT9, TACO1, TACR3, TAF15, TAL2, TANC1, TANK, TAOK1, TAS1R2, TASP1, TBC1D15, TBC1D19, TBC1D9B, TBCD, TBL1X, TBX10, TBX5, TCEAL4, TCERG1, TCF21, TCF25, TCF3, TCF7L1, TCF7L2, TCP11, TCP11L1, TCTN3, TDO2, TDRD5, TECPR1, TECPR2, TEKT5, TEP1, TERB2, TESMIN, TFAP2C, TGFA, TGFBR3, THBS2, THOC2, TIGD6, TIMM9, TJAP1, TLN2, TM9SF2, TMC1, TMC6, TMED2, TMEM131, TMEM131L, TMEM132E, TMEM135, TMEM150A, TMEM181, TMEM184A, TMEM190, TMEM200A, TMEM219, TMEM245, TMEM254, TMEM26, TMEM260, TMEM273, TMEM38B, TMEM50A, TMEM63A, TMEM63B, TMPRSS11E, TMPRSS13, TMPRSS15, TNC, TNFRSF11B, TNFRSF1B, TNIK, TNKS2, TNNT1, TNPO1, TNS1, TNS4, TOM1L1, TOP2A, TP53BP1, TP53I3, TP63, TPCN2, TPH1, TPO, TPP2, TPRG1, TPTE, TRAF3, TRAPPC10, TRAPPC11, TRDN, TREML2, TRIB2, TRIM33, TRIM37, TRIM55, TRIM63, TRIM72, TRIO, TRMT44, TRMU, TRPM4, TRPM6, TRPM7, TRPM8, TRPS1, TSLIG3A, TSNARE1, TSPAN15, TSPAN2, TSPAN33, TSR1, TSSK1B, TTBK1, TTC17, TTC39A, TTC6, TTLL10, TTLL13, TTLL6, TTN, TUBB3, TUBGCP2, TUBGCP5, TUBGCP6, TWF1, TXNDC15, U2AF2, UBA7, UBAP2L, UBE2D2, UBE2K, UBE3C, UBR3, UBR7, UBTF, UCMA, UFD1, UGGT1, UGT2B17, UGT2B4, UMODL1, UNC79, UNKL, UPP2, USF2, USH2A, USO1, USP12, USP20, USP24, USP32, USP38, USP39, USP4, USP46, USP48, USP9Y, UTP11, UTRN, VAPB, VEGFA, VEZT, VGLL4, VIT, VLDLR, VMA21, VPS11, VPS13A, VPS13B, VPS35L, VPS52, VPS8, VSX1, VWCE, WASHC5, WBP1, WDFY3, WDR27, WDR35, WDR41, WDR5, WDR7, WDR70, WDR75, WDR87, WIPF1, WIPF3, WNT5B, WNT9A, WSCD1, WSCD2, WWC1, XAB2, XG, XKR6, XPO5, XPR1, XRCC1, XRCC5, YAP1, YBX3, YLPM1, YTHDC1, YWHAH, ZAN, ZBTB3, ZBTB35, ZBTB40, ZBTB41, ZC3H14, ZC3H18, ZC3HC1, ZCCHC2, ZCCHC4, ZDHHC11, ZDHHC13, ZDHHC17, ZDHHC4, ZFAT, ZFHX3, ZFHX4, ZFP37, ZFP69B, ZFYVE16, ZFYVE9, ZGRF1, ZMYM1, ZNF17, ZNF195, ZNF24, ZNF280A, ZNF300, ZNF302, ZNF335, ZNF341, ZNF383, ZNF385C, ZNF385D, ZNF444, ZNF511, ZNF584, ZNF648, ZNF727, ZNF75D, ZNF786, ZNF821, ZNF836, ZNF878, ZSCAN1, ZSWIM9, ZXDC, ZZEF1

Column: 41598_2020_64929_MOESM4_ESM.xlsx-somatic_variants_all-ensembl_id
Caption: clusters. We used somatic mutations from matched normal and tumor exome data (Supplementary Table **3**)  SupplementaryTable 3
Genes (1702): A2M, ABAT, ABCA10, ABCA12, ABCA13, ABCA2, ABCA4, ABCA8, ABCB5, ABCB9, ABCC3, ABCC4, ABCC9, ABCG2, ABHD11, ABHD18, ABI3BP, ABL1, ABLIM3, ABT1, ACAP2, ACCSL, ACE, ACE2, ACP3, ACP4, ACSBG1, ACSF3, ACSL6, ACSM2A, ACSS2, ACTR3, ACTR3C, ACVR1C, ADAM11, ADAM17, ADAM32, ADAMTS10, ADAMTS14, ADAMTS7, ADAMTS9, ADAT1, ADCY2, ADCY3, ADCY5, ADGRA1, ADGRB1, ADGRB3, ADGRE1, ADGRG3, ADGRG6, ADGRV1, ADH1C, ADRA1A, ADSL, AGFG1, AGMO, AGO4, AGPAT2, AGPAT3, AGRN, AIMP2, AIP, AKAP10, AKAP9, AKNA, AKR7A3, ALAS2, ALB, ALDH1A1, ALDH1A2, ALDH1L2, ALDH3B2, ALDH5A1, ALDH7A1, ALKBH8, ALMS1, ALOX12B, ALOX5, ALS2, AMBN, ANK2, ANKFY1, ANKIB1, ANKLE1, ANKLE2, ANKRD1, ANKRD13C, ANKRD2, ANKRD30A, ANKRD36C, ANKRD40, ANKRD42, ANKRD44, ANKRD52, ANO4, ANO5, ANO9, ANP32E, ANPEP, ANTXR1, ANXA6, AOC2, AP1G1, AP2A2, AP3S1, AP5Z1, APBA1, APBA2, APC2, APCS, APOBEC3G, APOL5, ARFGAP3, ARFGEF1, ARFGEF3, ARHGAP24, ARHGAP28, ARHGAP45, ARHGEF1, ARHGEF10, ARHGEF10L, ARHGEF12, ARHGEF28, ARHGEF3, ARHGEF33, ARHGEF9, ARID2, ARID4B, ARIH1, ARL15, ARMC2, ARMC8, ARPC2, ARR3, ARRDC3, ASAH1, ASAP2, ASGR2, ASIC2, ASMTL, ASPDH, ASXL1, ATG13, ATG7, ATP11A, ATP12A, ATP13A4, ATP1A4, ATP2A1, ATP2B2, ATP6V0A2, ATP8A2, ATR, ATRN, ATXN2, AVPR1B, AXIN2, AXL, AZU1, B3GLCT, B3GNT7, BAG6, BAIAP2L2, BAP1, BARD1, BATF, BBIP1, BBS7, BCAR3, BCKDHB, BCL3, BCL6B, BCR, BLOC1S2, BLTP1, BLZF1, BMPER, BNIP2, BOD1L1, BORA, BRCA1, BRD3, BRD8, BRSK2, BRWD1, BTK, BUB1, BUB1B, BUD23, C10orf67, C16orf78, C1QBP, C1S, C1orf159, C1orf167, C1orf21, C1orf87, C3, C3orf22, C5, C8orf76, C8orf82, C9orf153, CA12, CA8, CACNA1B, CACNA1D, CACNA1E, CACNA1H, CACNA1I, CACNA2D1, CACNA2D2, CACNA2D3, CACNA2D4, CACNB2, CACNG7, CACUL1, CADPS, CALCR, CALD1, CALM3, CAMK2B, CAMKMT, CAMTA2, CAND2, CAPN12, CAPN7, CAPN8, CAPRIN2, CASQ2, CASZ1, CATSPERG, CBLC, CBLL2, CBS, CBY2, CC2D2A, CCDC136, CCDC181, CCDC184, CCDC188, CCDC190, CCDC42, CCDC50, CCDC61, CCKBR, CCL20, CCNA1, CCNG2, CCNI2, CD300LB, CD40, CD47, CD5, CDC26, CDC42BPA, CDC42EP1, CDCA8, CDH10, CDH23, CDK12, CDK14, CDKAL1, CDKL1, CDKN1B, CDKN2A, CDKN3, CELA3B, CELF4, CELF5, CELSR3, CENATAC, CENPE, CENPF, CEP164, CEP192, CEP41, CEP44, CEP89, CERS3, CES5A, CETP, CFAP46, CFAP54, CFAP61, CFAP69, CFAP77, CHD2, CHD5, CHD8, CHL1, CHMP6, CHN1, CHRAC1, CIMAP1C, CIMAP3, CIT, CKB, CLASP2, CLCN5, CLCNKB, CLDN15, CLEC11A, CLEC12A, CLEC4C, CLEC4M, CLIP4, CLSTN3, CLTCL1, CLVS2, CMTR1, CNDP1, CNOT6, CNST, CNTLN, CNTN1, CNTN4, COG3, COG5, COG6, COG7, COL13A1, COL14A1, COL15A1, COL1A2, COL20A1, COL26A1, COL27A1, COL4A2, COL4A4, COL5A1, COL5A2, COL6A1, COL6A5, COL7A1, COLEC11, COLGALT1, COLGALT2, COMMD10, COPG1, COPS4, CPAMD8, CPD, CPEB2, CPEB3, CPLANE1, CPNE4, CPSF1, CPT1C, CPVL, CRACD, CREB5, CREBBP, CRHR2, CRISP1, CRLF3, CRMP1, CRTAP, CRYBG2, CSAD, CSF2RA, CSMD1, CSMD2, CSMD3, CSN1S1, CSNK1A1, CSNK1G3, CSPP1, CSTPP1, CTF1, CTH, CTNNB1, CTNNBL1, CTR9, CTSC, CTTN, CUBN, CUL3, CXCR4, CXorf38, CYB5B, CYP11B1, CYP27B1, CYP2C18, CYP4F2, CYP4F3, DAB2IP, DAPK2, DAPK3, DAPL1, DCC, DCDC1, DCLK1, DCLK2, DDB1, DDR2, DDX21, DDX4, DDX60, DEAF1, DEFA5, DEFB110, DEGS2, DENND4C, DENND5B, DEPDC5, DGCR8, DGKB, DGKG, DGKH, DHDDS, DHX9, DIAPH2, DIDO1, DIP2B, DISP1, DKC1, DLG2, DLG3, DLGAP1, DLGAP4, DLST, DMKN, DNAAF9, DNAH10, DNAH14, DNAH17, DNAH3, DNAH5, DNAH8, DNAI3, DNAJB9, DNAJC11, DNAJC16, DNAJC6, DNASE2, DNM3, DNMBP, DNMT1, DNMT3A, DOCK4, DOCK5, DOCK6, DOK4, DOK7, DOP1B, DPH6, DPP4, DPP8, DPYSL5, DRD3, DROSHA, DSC2, DSCAM, DST, DTNA, DTNBP1, DUS3L, DUSP22, DYNC1H1, DYNC1I1, DYNC2H1, DYRK1B, DYSF, DZIP1, EBF1, ECHDC2, ECHDC3, ECSCR, ECT2, EDF1, EEA1, EFCAB6, EFHC1, EFR3A, EGFL7, EGFLAM, EGFR, EIF2AK2, EIF2S1, EIF3B, EIF4E3, ELANE, ELAVL3, ELF1, ELF4, ELMO1, ELP3, EML2, EML4, EML6, EMSY, ENAM, ENO3, ENO4, ENPP7, EP300, EPAS1, EPB41L4A, EPHA10, EPHA3, EPHA4, EPHA6, EPHA8, EPHX4, ERAP1, ERC2, ERGIC3, ERH, ERI1, ERICH1, ERMP1, ERO1A, ESCO2, ESF1, ESR1, ESRP1, ESRRG, ETHE1, EVPL, EXOC6, EXOC6B, FAAH, FAM120C, FAM131C, FAM135A, FAM13C, FAM151B, FAM161B, FAM171B, FAM186A, FAM81B, FANCD2, FANCI, FAR1, FARP2, FBF1, FBH1, FBLN5, FBN2, FBRS, FBXL16, FBXL19, FBXL2, FBXL3, FBXO47, FBXO8, FBXW7, FCHO2, FCHSD2, FER, FGF12, FGFR2, FHIT, FHOD3, FIRRM, FLII, FMNL2, FMR1, FMR1NB, FNBP4, FNDC3A, FOCAD, FOLH1, FOSL1, FOXH1, FOXL2NB, FREM2, FRRS1, FRY, FRYL, FSD1L, FSIP1, FUNDC1, FUZ, FXYD7, GABPB1, GABRA4, GABRG1, GAD1, GALK2, GAREM2, GART, GC, GCDH, GCKR, GDF7, GDPD3, GFM1, GFRA4, GIGYF1, GIMAP2, GIPR, GIT2, GLB1L3, GLI2, GLOD4, GLP1R, GLRA3, GNAI2, GNL2, GNPTAB, GNRH2, GOLGA6L2, GOLGA7, GOSR1, GPALPP1, GPC5, GPHN, GPR108, GPR162, GPR37, GRAMD1C, GREB1, GRID2, GRIN1, GRIN3B, GRK5, GRM4, GRM5, GSDMD, GSE1, GSG1L, GSKIP, GSR, GUCA1B, GUCY1B1, HAAO, HACE1, HACL1, HAL, HBS1L, HCRTR1, HDAC9, HEATR5B, HEMK2, HEPHL1, HEXD, HHLA1, HIBCH, HIPK2, HLA-DQB2, HLA-DRA, HLA-DRB1, HMBOX1, HMCN1, HMG20B, HMGN5, HOOK1, HP1BP3, HPCAL1, HS1BP3, HS3ST3A1, HSD17B4, HSD17B6, HSPA12B, HSPA4, HSPG2, HSPH1, HTR4, IBTK, ICA1L, IDE, IFIH1, IFNLR1, IFT43, IGF2R, IGFBP7, IGHMBP2, IL13RA1, IL17F, IL1RAP, IL1RAPL2, IL2, IL22RA1, IL4R, IL9R, IMPA2, IMPG1, INF2, ING3, INO80, INO80C, INPP5A, INPP5E, INPP5F, INSIG1, INSR, INSYN1, IQCB1, IQGAP1, IRAK4, IRGC, ITGA11, ITGA2B, ITGA4, ITGA9, ITGAD, ITGAE, ITGB2, ITIH5, ITPR1, ITPR3, ITPRIPL1, JADE2, JAG2, JAK2, JAKMIP3, JAM2, JARID2, JMJD1C, JPH1, KANK4, KASH5, KCNAB2, KCNH3, KCNH4, KCNH8, KCNIP4, KCNK17, KCNMB4, KCNQ5, KCNT1, KCNU1, KCTD13, KCTD16, KCTD3, KDELR1, KDM3A, KDM6B, KDR, KIAA0586, KIAA0753, KIAA1217, KIF15, KIF1A, KIF1B, KIF22, KIF23, KIF26B, KIF2A, KIF2C, KIF6, KIFAP3, KIFC3, KLF12, KLHDC7B, KLHL5, KLK10, KLK13, KLK14, KLRB1, KMT2A, KNL1, KNSTRN, KNTC1, KPNA5, KRAS, KRT26, KRT8, KRT86, KRTAP10-6, KRTAP5-1, KRTAP9-9, KTN1, L1TD1, L3MBTL4, LAIR1, LAMA2, LAMA4, LAMB1, LAMB2, LAMB3, LAMC1, LAMC3, LAPTM4A, LAPTM4B, LARP1, LARS2, LCN9, LETM2, LHX9, LILRA4, LIM2, LIMCH1, LIN52, LMAN2L, LMF1, LMO7, LMOD3, LOC400499, LONRF2, LOXHD1, LPCAT2, LPP, LRFN5, LRGUK, LRIG2, LRP1B, LRP4, LRP6, LRPPRC, LRRC38, LRRC69, LRRK1, LTN1, LUC7L3, LVRN, LYRM4, LYZL2, M6PR, MAD2L2, MAG, MAGI1, MAGOHB, MAIP1, MALRD1, MAML2, MAN1C1, MANBA, MAOA, MAP3K15, MAP3K20, MAP3K5, MAP3K7CL, MAP4K4, MAP4K5, MAP7, MAPK8, MAPKAPK2, MAPT, MARCHF6, MARCO, MARK2, MARK4, MAS1L, MAST4, MBOAT1, MC3R, MCM8, MCM9, MCTP2, ME1, MECP2, MED10, MED13, MED16, MEGF11, MEGF8, MEI1, MEIS1, MEIS2, MELK, MERTK, METAP1D, METAP2, METTL5, MFF, MFGE8, MFSD2A, MFSD6, MGAM, MGAM2, MGMT, MIP, MIPEP, MKLN1, MLC1, MLLT1, MLXIPL, MMAB, MMEL1, MMP11, MMP3, MMP9, MMRN2, MNMIP1, MOK, MORC2, MORF4L1, MOV10L1, MPP4, MPPED1, MRC2, MRPL1, MRPL47, MRPS2, MS4A12, MS4A14, MS4A6A, MSH3, MSI2, MSRA, MTCH1, MTCL2, MTF2, MTFR1, MTHFR, MTO1, MTR, MTRES1, MTRF1L, MUC2, MUC20, MUC3A, MUC4, MUC5B, MUC6, MVD, MX1, MYBPC1, MYBPC2, MYCBPAP, MYF6, MYH14, MYH15, MYH7, MYL2, MYLK, MYO10, MYO15A, MYO18A, MYO18B, MYO1E, MYO1F, MYO3B, MYO5B, MYO6, MYO7A, MYO7B, MYO9A, MYOF, MYOM1, MYRF, MYRIP, NAA25, NABP2, NACA, NACC2, NALCN, NARF, NAT10, NAV3, NBEAL1, NBPF1, NCAM2, NCEH1, NCF2, NCOR1, NCOR2, NDRG4, NDUFAF7, NEB, NECTIN1, NEDD4L, NEIL3, NEK2, NEMP2, NEO1, NES, NF1, NF2, NFAT5, NFIC, NFX1, NGEF, NHERF4, NIPSNAP3B, NISCH, NKAIN4, NLGN1, NLGN2, NLK, NLRP7, NMBR, NMNAT2, NOBOX, NOC2L, NOC4L, NOL11, NOL4L, NOS1, NOS1AP, NOS3, NOSIP, NOTCH1, NOTCH2, NPAS2, NPAS3, NPHS1, NPTN, NR1D2, NR1H3, NRAS, NRBP1, NRIP3, NRM, NRP2, NRXN1, NRXN2, NRXN3, NSD2, NSMF, NSUN2, NT5C1A, NT5DC3, NT5M, NTAQ1, NTF3, NTNG1, NTRK3, NUDT5, NUGGC, NUP155, NUP205, NUP210, NUP214, NUP85, NUP98, OAF, OBI1, OCEL1, ODAD4, ODF2, OIT3, OPCML, OPN5, OPRK1, OR11A1, OR1N2, OR4A16, OR4C12, OR52E2, OR6B3, OR7G3, OR8I2, ORC2, ORC4, ORC5, OSBP, OSBPL2, OSBPL9, OSCP1, OSGIN1, OSGIN2, OTOF, OTOGL, P3H2, PAH, PAICS, PAIP2B, PAK4, PAN2, PAPOLA, PAPPA2, PARD3, PARP14, PARP9, PARVG, PAX2, PAX7, PAXIP1, PBRM1, PBX3, PCBP3, PCDH19, PCDHA10, PCDHA9, PCDHB12, PCLO, PCNT, PCNX1, PCNX2, PCSK2, PCSK4, PCSK5, PCTP, PDCD1, PDCD2, PDCD5, PDE2A, PDE4A, PDE4B, PDE4DIP, PDE6A, PDE7B, PDGFRA, PDGFRB, PDHX, PDLIM2, PDLIM7, PDP2, PDSS1, PDXK, PDZD2, PEPD, PFKFB4, PFKL, PGM2, PHACTR1, PHAX, PHEX, PHF1, PHF20, PHF6, PHTF1, PIANP, PIAS1, PIAS2, PIK3CB, PIK3R1, PINK1, PIP5KL1, PITPNM1, PKD1L2, PKD2L1, PKHD1, PKHD1L1, PKLR, PKN2, PKNOX1, PKP1, PLA2G7, PLA2R1, PLAA, PLCB1, PLCB4, PLCG2, PLCH1, PLEKHA1, PLEKHA4, PLEKHA8, PLEKHG3, PLOD1, PLPP3, PLPP4, PLS3, PLXNB1, PMFBP1, PMPCB, PMVK, PNKD, PNKP, PNMA8B, PNPLA6, PODXL, POFUT2, POLA1, POLD1, POLD3, POLG, POLQ, POLR1A, POLR3B, POMGNT1, POMT2, POSTN, POTEI, POU2AF2, POU6F2, PPARGC1A, PPFIA2, PPFIA4, PPIP5K2, PPM1B, PPM1E, PPP1R13B, PPP1R14D, PPP1R21, PPP1R8, PPP1R9A, PPP2R2C, PPP2R3B, PPP2R5C, PPP3CC, PPP4R3C, PPP6R3, PRAMEF12, PRAMEF2, PRDM15, PRDX4, PRELID3B, PRKCG, PRKCH, PRKDC, PRKG2, PRMT3, PROC, PROK1, PRR12, PRR36, PRRG4, PRXL2C, PSEN1, PSIP1, PSMB2, PSMC6, PSMD3, PSMD4, PSTPIP2, PTEN, PTK2, PTPN11, PTPN12, PTPN14, PTPRK, PTPRQ, PTPRS, PTS, PWP1, PYGO1, QDPR, QTRT2, RAB12, RAB14, RAB31, RAB3GAP1, RAB3IL1, RAB8B, RABEP2, RABGAP1, RAD51, RAD51B, RAI14, RALGAPA2, RAMP3, RANBP17, RAP1GDS1, RAPGEF2, RAPGEFL1, RARB, RARS1, RARS2, RASGEF1A, RASGRP2, RAX2, RB1, RBBP7, RBL1, RBM11, RBM19, RBM26, RBM27, RBM43, RBP7, RBPJ, RCBTB1, RCL1, RCN2, REEP6, RELB, RELN, RENBP, RFC1, RFX1, RGL1, RGL2, RGS6, RGS7, RHCG, RHOBTB1, RHOD, RHOT2, RHPN2, RIN2, RND3, RNF157, RNF20, RNF212, RNF212B, RNF32, RNF5, RNFT2, RNH1, RNMT, ROBO1, ROBO2, ROS1, RPAP1, RPL3L, RPS23, RPS6KA3, RPS7, RPTOR, RRP1B, RRP7A, RSPH9, RSPRY1, RSRC2, RTTN, RUNX2, RUVBL2, RXFP1, RYR1, RYR2, RYR3, SAMD14, SAMM50, SAR1A, SAR1B, SBNO2, SBSN, SCAF1, SCARB1, SCEL, SCN10A, SCN5A, SCN8A, SCN9A, SCRN3, SDC1, SDCCAG8, SDHC, SDR42E2, SEC14L6, SEC23A, SEC31A, SEC61A2, SEL1L2, SELE, SELL, SELP, SEMA3C, SEMA6D, SENP7, SERAC1, SERPINB4, SERPINB5, SETD1A, SGCA, SGCD, SGCZ, SH3BGR, SH3GLB2, SH3RF1, SHC2, SHCBP1L, SHLD2, SHMT2, SHOX, SI, SKIC3, SLBP, SLC11A1, SLC12A5, SLC16A2, SLC17A5, SLC20A2, SLC22A6, SLC24A4, SLC25A41, SLC26A11, SLC26A8, SLC30A10, SLC34A2, SLC35B4, SLC38A12, SLC38A4, SLC39A10, SLC39A6, SLC3A1, SLC44A1, SLC45A1, SLC45A2, SLC4A1, SLC4A10, SLC4A11, SLC4A2, SLC4A4, SLC52A1, SLC5A12, SLC68A1, SLC6A13, SLC6A18, SLC6A19, SLC6A2, SLC6A20, SLC6A7, SLC71A2, SLC9A1, SLC9A2, SLC9C2, SLCO1C1, SLCO3A1, SLCO4C1, SLF1, SLIT2, SLIT3, SLX9, SMAD3, SMARCA5, SMARCB1, SMARCD1, SMC3, SMC4, SMG6, SMOC1, SMPD3, SMPDL3A, SMURF2, SMYD3, SNPH, SNRNP200, SNRPD3, SNTB1, SNTB2, SNX31, SP1, SPAST, SPATA7, SPCS1, SPCS2, SPEF2, SPHKAP, SPINK5, SPMAP2, SPOUT1, SPPL2A, SPTB, SPTBN5, SRCAP, SSBP4, SSH2, ST3GAL5, ST7, ST8SIA5, STAB2, STAC, STAM2, STIP1, STK32A, STMN1, STMP1, STOX2, STRN, STRN4, STS, STX1B, STXBP3, STXBP4, STXBP5L, SUFU, SUGCT, SULF1, SUMF2, SUSD1, SVOPL, SYBU, SYCP1, SYCP2, SYMPK, SYNDIG1L, SYNE1, SYNGAP1, SYNJ2, SYNPR, SYT7, SYT9, TACO1, TACR3, TAFA5, TAL2, TANC1, TANK, TAOK1, TAS1R2, TASP1, TBC1D15, TBC1D19, TBC1D9B, TBCD, TBL1X, TBX10, TBX5, TCEAL4, TCERG1, TCF25, TCF3, TCF7L1, TCF7L2, TCP11, TCP11L1, TCTN3, TDO2, TDRD5, TECPR1, TECPR2, TEKT5, TEP1, TERB2, TESMIN, TEX35, TFAP2C, TGFA, TGFBR3, THBS2, THOC2, TIGD6, TIMM9, TJAP1, TLN2, TM9SF2, TMC1, TMC6, TMED2, TMEM131, TMEM131L, TMEM132E, TMEM135, TMEM150A, TMEM181, TMEM184A, TMEM190, TMEM200A, TMEM219, TMEM245, TMEM254, TMEM26, TMEM273, TMEM38B, TMEM50A, TMEM63A, TMEM63B, TMPRSS11E, TMPRSS13, TMPRSS15, TNC, TNFRSF11B, TNFRSF1B, TNIK, TNKS2, TNNT1, TNPO1, TNS1, TNS4, TOM1L1, TOP2A, TP53BP1, TP53I3, TP63, TPCN2, TPH1, TPO, TPP2, TPRG1, TRAF3, TRAPPC10, TRAPPC11, TRDN, TREML2, TRIB2, TRIM33, TRIM37, TRIM55, TRIM63, TRIM72, TRIO, TRMT44, TRMU, TRPM4, TRPM6, TRPM7, TRPM8, TRPS1, TSLIG3A, TSNARE1, TSPAN15, TSPAN2, TSPAN33, TSR1, TTBK1, TTC17, TTC39A, TTC6, TTLL6, TTN, TUBGCP2, TUBGCP6, TWF1, TXNDC15, TZMP1, UBA7, UBAP2L, UBE2D2, UBE3C, UBE4A, UBR3, UCMA, UFD1, UGGT1, UGT2B17, UGT2B4, UMODL1, UNC79, UNKL, UPP2, USF2, USH2A, USO1, USP12, USP20, USP24, USP32, USP38, USP39, USP4, USP48, USP9Y, UTP11, UTRN, VAPB, VEGFA, VEZT, VGLL4, VIT, VLDLR, VMA21, VPS11, VPS13A, VPS13B, VPS35L, VPS52, VPS8, VSX1, VWCE, WASHC5, WBP1, WDFY3, WDR27, WDR35, WDR41, WDR5, WDR55, WDR7, WDR70, WDR75, WDR87, WIPF3, WNT5B, WNT9A, WSCD1, WSCD2, WWC1, XAB2, XG, XKR6, XPO5, XPR1, XRCC1, XRCC5, YAP1, YBX3, YLPM1, YTHDC1, YWHAH, ZAN, ZBTB3, ZBTB35, ZBTB40, ZBTB41, ZC3H14, ZC3H18, ZC3HC1, ZCCHC2, ZCCHC4, ZDHHC11, ZDHHC13, ZDHHC17, ZDHHC4, ZFAT, ZFHX4, ZFP37, ZFP69B, ZFP91, ZFYVE16, ZFYVE9, ZGRF1, ZMYM1, ZNF195, ZNF24, ZNF280A, ZNF300, ZNF302, ZNF335, ZNF341, ZNF383, ZNF385C, ZNF385D, ZNF475, ZNF584, ZNF648, ZNF727, ZNF75D, ZNF786, ZNF836, ZNF844, ZNF878, ZSCAN1, ZSWIM9, ZXDC, ZZEF1
